Paper: PMC6372649
Gene lists read by software from the paper's tables and supplementary files (Rummagene). Names were converted to human gene symbols, whatever the organism studied; row order is not kept.

Column: 41419_2019_1408_MOESM2_ESM.docx-0-ACTG1
Caption: Supplementary Table
Genes (93): TLE6, SERPINB5, ANKRD62, S100A11, PPARD, SPTA1, CCDC51, RFC5, MCM8, LINGO3, FBN1, GLI1, CFLAR, CCDC136, SASH1, MPRIP, SNRNP70, OAZ1, RTF2, ANXA4, PRPSAP2, TAX1BP1, TRMT11, KCNJ8, MYCBP2, FBXO33, GDI2, DHX35, PRPS2, TPP2, HLA-DRB1, SPATA16, STOX1, EIF5A, MAP4K4, HLA-B, REV1, MOB3C, TRAP1, CD24, SEBOX, IFIT5, KCNK16, HNRNPA3, ACTR2, BRIP1, ARHGEF5, IQGAP3, KCNQ5, HPX, NOP56, EPB41L3, HDGFL3, HSPA9, LRRC42, SETD2, MCF2L2, STK32A, NCAM1, CCDC88C, GOLGA6L2, NUCLEOLIN, TTC34, NOX1, ELAVL2, SESN1, ICOSLG, HFM1, NFATC2IP, TMEM87A, SLC17A9, SF3A3, SH3BP1, TAF5L, APLP2, TEK, VWA5B2, NUP85, PKM, NFRKB, ASMT, PKD1L1, VPS37D, ZBTB4, COL5A2, ANKRD13D, RPL15, PPIP5K1, NOL10, XRCC6, NXN, REEP2, ROCK2

Column: 41419_2019_1408_MOESM2_ESM.docx-0-VDAC1
Caption: Supplementary Table
Genes (98): PCBP1, SLC17A9, BLM, ROCK2, GSTM3, TERF2IP, LRRC42, PFN1, SYTL5, CDC5L, BSCL2, OAZ1, ZNF575, TYMS, IQGAP3, LAMA5, NIT1, NEB, REV1, PKM, NOL10, DHX35, MAP1LC3A, TLE6, SPG7, SEC31B, LINGO3, JMJD1C, SERPINB5, NOP56, MYCBP2, TUBB4B, GPS1, ATP13A4, RGS3, ANKRD11, SF3A3, ICOSLG, PLAGL1, TXN, PARP1, ATP5F1B, IDS, GOLGA6L2, MCM8, DDX3X, KCNK16, ANKRD13D, MICAL3, EIF5A, GLI1, ACTR2, RBAK, NPM1, PRPS2, MPRIP, RCC1, TRAP1, COMMD1, STOX1, TTC27, PTPN23, FBXO33, CFLAR, REEP2, SPATA16, STK32A, SEBOX, LRBA, NCAM1, CD24, RFC5, HFM1, ARHGEF5, SASH1, GTF2B, SLC25A6, DNAH6, PCARE, NFATC2IP, UTRN, TAF5L, PKD1L1, SESN1, FSCN1, NOP2, RBM26, BCLAF1, ASMT, PGAP4, MUC2, ABL1, HPX, GUCY1A1, RPL15, CELF5, ZNF544, CCDC136

Column: 41419_2019_1408_MOESM2_ESM.docx-0-VDAC1_1
Caption: Supplementary Table
Genes (93): RGS3, CS, HSPA2, OBSCN, PLAGL1, SLC17A9, RAI1, TTF1, P4HB, ANKRD13D, TRPC1, PFN1, RCC1, INTS1, LAMA5, MUC16, TTPAL, SYTL5, ACTN4, SMU1, NPM1, CMYA5, TXN, SETD1A, IGFN1, HSPD1, MLPH, ALLC, IQGAP3, MAP1LC3A, MUC2, MYO5A, CLASP2, TUBA8, SIPA1, NFATC2IP, ROCK2, PTPN23, COPZ1, DNAH6, ASMT, GTF2B, NIT1, CNTNAP5, RBAK, ARMC8, ZNF234, LRRC42, GSTM3, ARAP2, RPTN, TACC3, FILIP1, XRCC5, FNDC3B, DOCK3, FSCN1, ANKRD11, RPRD1B, WRN, ATP5F1B, IGLON5, OAZ1, MICAL3, IDS, SEC31B, CRTAM, PRR12, FLNA, AMPH, LRBA, DNAAF11, ICOSLG, TMEM115, CDC5L, LRPPRC, CFLAR, HNRNPK, GPALPP1, XIRP2, BLM, HNRNPA2B1, NOL10, EIF3L, HECTD3, POLR3H, TTC27, ATP13A4, SLC25A6, ZNF575, RPL15, ROR2, NKTR

Column: 41419_2019_1408_MOESM2_ESM.docx-0-VDAC1_2
Caption: Supplementary Table
Genes (90): MAP1S, UTY, RANBP3, RGS3, ROR2, LRPPRC, NDUFV1, NUBPL, MBD3, RAI1, AJM1, PPP1R14B, ALDH4A1, H1-7, GTPBP10, NEK9, GPALPP1, IGFN1, MYH6, G3BP2, TTPAL, DNAAF11, HSPA2, AMPH, USP25, PFN1, ZNF318, EIF3L, PSME2, PTPN23, ARMC8, FANCC, HNRNPK, INTS1, ZNF234, SYTL5, SMS, HECTD3, FLNA, KIF24, BRCA2, HMGCS1, GOLGA4, HSPD1, TMSB4X, CRTAM, DNAH6, TBC1D23, HNRNPA2B1, AKAP9, PRSS2, TACC3, DOCK5, SPMIP3, ULK4, ADHFE1, ZNF275, ACTN4, RAD18, LAMA5, IGLON5, TECRL, GOSR1, PCBP2, ATP5F1A, DOCK7, TMEM63B, P4HB, SMU1, C3orf49, SETD1A, FNDC3B, ENO1, MYO5A, RBAK, CACNA1E, MAP1LC3A, LRP1, GLDC, ANXA2, ALLC, HMCN1, TRPC1, CLCA1, CAB39, NKTR, COPS5, CMYA5, ATP13A4, EIF3CL

Column: 41419_2019_1408_MOESM2_ESM.docx-0-SFPQ
Caption: Supplementary Table
Genes (92): TTC7A, SPAG9, FAR1, C8orf33, FAM20B, HLA-A, IL23R, G3BP2, BAZ2A, EIF3CL, INTS1, PIBF1, FANCC, VIT, CHD4, CORIN, PRDX1, LPO, CPPED1, ALDH4A1, PLA2G7, AARS1, LRP1, API5, POLR1B, ZNF318, RANBP3, HECTD3, EIF3F, RAD18, PRSS2, PTER, ZNF562, FAM20C, ZNF586, AK8, RC3H2, LMNB1, HMGCS1, DNAAF11, KCTD8, EIF3L, NEK9, PIK3CG, DOCK5, MBD3, HTRA1, DOCK7, AKAP9, IGFN1, AP4S1, DRC9, FNDC3B, RPS27A, CSRP1, UTY, TMSB4X, EEF1A1, PHACTR1, IGLON5, TRPC1, MYH6, ARMCX4, SMS, NLRP9, PAN2, GLB1L3, TTPAL, ATP5F1A, RAB7B, NUBPL, H1-7, ACVR1B, CRLF2, NEBL, TECRL, USP25, SHOC2, CLCA1, TRIP13, FLNA, NDUFS3, WDR37, DMKN, TACC3, SANBR, TBC1D23, CIMIP4, ZNF76, PPP1R14B, HNRNPA1, SEC11C

Column: 41419_2019_1408_MOESM2_ESM.docx-0-SFPQ_1
Caption: Supplementary Table
Genes (93): SLC6A15, STK38L, FAM20C, GSTP1, ZNF76, SHMT1, GTSE1, ZSCAN5A, PRSS2, ADAMTS17, VIT, PIK3CG, TTC7A, KIF2A, LAMB3, TJP1, DMKN, PRDX1, ACVR1B, AARS1, TECRL, HNRNPA1, BZW1, SERPINI1, RAB7B, MYH6, ZNF562, SLTM, PIP4K2C, TXNDC2, DRC9, PDE6C, UNC45B, CCDC60, MUTYH, TXNRD1, DIAPH2, TMSB4X, NTN4, ACTC1, USP25, H1-7, SOX5, NCOR2, CPPED1, NEBL, GSS, LMNB1, FAR1, TTC39A, GRM1, LPO, SELENBP1, CCDC12, SANBR, NUP214, FHOD3, LRP1, POLR1B, PAN2, PWWP2A, GLB1L3, ZC2HC1C, CASP8AP2, RC3H2, PIBF1, FAM20B, SNX2, RANBP3, PLD1, DNAH17, EYS, SVIL, NTRK3, DNAJB1, CRLF2, CHD4, SIGLEC1, CELF1, SMS, ZNF662, CORIN, API5, COL21A1, NIBAN2, LDHA, NEK5, MYO9B, SPAG9, PUS3, CLCA1, KCTD8, ARMCX4

Column: 41419_2019_1408_MOESM2_ESM.docx-0-HNRNPUL1
Caption: Supplementary Table
Genes (94): SLC35B3, BZW1, CDK5RAP3, TTC7A, NCOR2, H2BC18, NTNG2, SIGLEC1, CCDC60, IQCF1, TFR2, SOX5, TRPM6, NRGN, TXNDC2, PIP4K2C, IL21, KIF19, SLTM, NEBL, PAN2, ZFPM1, MYOM2, TUBA1C, ABCC9, LRRC8A, EYS, TOP6BL, SERPINI1, CTSC, PC, SYNE1, BPTF, NVL, WDPCP, GRM1, ADCK1, SVIL, DIAPH2, PRDX1, WIZ, ACVR1B, ARMCX4, NIBAN2, URB1, TRIM9, SRPK1, GLI2, ANXA1, FAR1, TTC39A, OXR1, ARMCX5, AKT2, AARS1, ZC2HC1C, KCTD8, SELENBP1, SPTBN4, DRC9, ZNF592, NUP214, FHOD3, PUS3, LAMB3, HOXA13, CELF1, MUTYH, GSTP1, TET1, KIF2A, ZNF76, NOA1, PRPF40A, GSTO1, UNC45B, SLC29A1, THEMIS, EFCAB6, PSMD2, SGSH, STK38L, LDHB, RAPGEF6, ADAMTS17, CEACAM6, SCLT1, RPS24, ARIH2, NTN3, FAM20C, TMEM65, CSE1L, HELLS

Column: 41419_2019_1408_MOESM2_ESM.docx-0-HNRNPUL1_1
Caption: Supplementary Table
Genes (96): SGSM1, TUBA1C, CDC34, PIP4K2C, TMEM143, KIF19, ARIH2, IFNAR2, VN1R4, PTPN13, DTNA, EFCAB6, CEACAM6, TRIM9, KCNH2, ZNF592, RPS7, CNGA2, TRPM6, UACA, NVL, ZNF888, STK38L, PPIA, PHF20, ABCC9, TTC39A, SEC61A1, TOP6BL, AKT2, CCDC157, XPC, SPTBN4, PBRM1, DNAH10, PSMD2, TSPYL5, ANGPT2, SELENBP1, KRT72, S100A3, FUBP1, PIK3CB, NRGN, TMEM65, KRT8, WWP2, SPINK5, DNAJC11, HOXA13, KLRC4, SLTM, ZNF521, ADCK1, PC, ADAMTS17, PRDX1, CYP8B1, DDX60L, SRPK1, PTBP1, RIPK1, DIAPH2, SYCE3, ANXA7, THEMIS, FAM135A, TET1, FOXP2, ASIC3, NISCH, SNX33, SET, ARMCX5, CCDC60, NTNG2, FLYWCH1, LDHB, GP5, SRP68, IL21, SOCS2, KCNC2, CEP250, LATS1, SLC35B3, RPS24, CRY1, ANXA1, MYOM2, TRIM41, CNTRL, SOX5, TEAD4, SMARCA5, LRRC8A

Column: 41419_2019_1408_MOESM2_ESM.docx-0-ZFP106_ZNF106
Caption: Supplementary Table
Genes (95): PRDX1, RIPK1, FUBP1, PHF20, PHKB, CEP350, SMARCA5, CRY1, SYCE3, GLUD1, WWP2, ZNF888, KRT18, FASTKD4, CYP8B1, PRPSAP1, CNGA2, ARIH2, VN1R4, SET, ZNF70, MAPK7, HDAC2, NTNG2, RABEPK, ADCK1, FOXP2, KCNC2, MYOM2, TRIM41, TK2, DNAJC30, ING2, TMEM65, SPATA21, KAT2B, RNPEP, IL21, PTPRJ, PMFBP1, NVL, SEMA3A, TSN, NR2E1, DNAJB11, TEAD4, METTL25B, ATP2B2, CLEC4D, PTBP1, ANGPT2, VPS35L, TMEM143, COMMD9, AFF2, H1-3, SART3, TRPM6, AKAP17A, TBC1D3B, ABCC12, MARK4, MT-CYB, MDN1, UACA, LATS1, GPT2, RS1, PTPN13, PBRM1, ANKRD34B, LINGO4, SRP68, USP24, SOCS2, ASIC3, SGSM1, SLC35B3, SACS, XPC, TMEM131, NAA15, ALMS1, ADPRS, KIF19, CDC34, ESRP1, DDX60L, TSPAN5, MOB1B, EIF2AK4, GAPDH, CCDC157, ARL4C, CNTRL

Column: 41419_2019_1408_MOESM2_ESM.docx-0-VIM
Caption: Supplementary Table
Genes (95): PYCR1, PRPSAP1, USO1, TRMT11, PTBP1, ANXA4, ASIC3, SART3, TAX1BP1, DIP2B, NFRKB, POTEJ, TNPO1, TK2, PARP9, TBC1D3B, VPS37D, VPS35L, MCOLN1, KRT34, TEK, PIEZO1, TMEM143, TP53BP1, LATS1, PHKB, UFSP2, HSPA8, CD300E, ZNF333, CEP350, HDAC2, HUWE1, SGSM1, ADPRS, ANKRD34B, KAT2B, EPB41L3, DUOX1, MOB3C, PNPLA3, CERS2, UACA, CLEC4D, GAPDH, ESRP1, COMMD9, LILRA6, PPIP5K1, MCF2L2, FMN1, CSDE1, NUDCD3, ZFPM2, ABCC12, KHDRBS1, LINGO4, THOC2, MDN1, PAK3, ARL4C, SOCS2, KIAA1755, C10orf67, SPATA31C1, FKBP9, AKAP17A, PBRM1, CNTRL, SEMA3A, PGD, NSD1, PMFBP1, NAIP, NAA15, GLUD1, PHF20, XPC, MAPK7, SPATA31G1, ZNF70, HSD17B4, XRCC5, NAGLU, HLA-C, RDX, DNAJB11, HSP90B1, AFF2, ATP2B2, KIAA1217, HLA-B, RS1, TMEM131, PLEKHG4B

Column: 41419_2019_1408_MOESM2_ESM.docx-0-TRAP1
Caption: Supplementary Table
Genes (93): PRPSAP2, INPP5E, PKD1L1, ZNF311, SETD2, COL17A1, EPB41L3, VPS37D, COL5A2, MPRIP, GLI1, TP53BP1, HUWE1, UFSP2, C10orf67, LANCL2, TLE6, ANKRD34B, ACTR2, MAP4K4, BOLA3, OVCH1, DDX6, PARP9, TEK, SEBOX, DUOX1, TUBB, NMRAL1, GPBP1, ZFPM2, IL6R, AKAP17A, PDE7B, KRT34, SEMA3A, RTF2, HLA-DRB1, KHDRBS1, TRMT11, REV1, ZBTB4, ZNF70, PPP1R18, ZNF180, KCNQ5, TMEM131, CCDC88C, PYCR1, TAX1BP1, NSD1, MCF2L2, PPIP5K1, PPARD, AIM2, MYH4, GABRA4, NOX1, ELAVL2, ADPRS, ZNF30, KAT2B, ANXA4, NXN, ESRP1, LINGO4, NAIP, PGD, PRPSAP1, PAK3, TTC34, HLA-B, HDGFL3, NFRKB, B3GNT4, GDI2, KIAA1217, HSPA8, FXR1, NUDCD3, HLA-C, ETAA1, SNRNP70, MOB3C, MAGI3, THOC2, SPATA31C1, DST, CNGA3, DYNC1H1, TAF5L, NCAM1, XRCC5
